Gene lists read by software from the paper's tables and supplementary files (Rummagene). Names were converted to human gene symbols, whatever the organism studied; row order is not kept.

Genes (5): FBN1, FLT3LG, FMOD, GRP, STK36
Column: 12864_2022_Article_8528.nxml--This_Study; 12864_2022_Article_8528.nxml--Unnamed_4
Caption: A total of 112 QTLs, **4**  Sixteen QTLs detected in this study overlapped with that identified in previous studiesReportedFBNBNLPFLFSFMFUFE

Paper: PMC9013169
